Source: Rummagene, which extracts columns of genes from supplementary tables. Genes are given as human symbols even where the study used another organism, and not in the table's order.

Genes (173): ADGRE5 ADM AGRN AGT ALCAM ANGPT1 ANGPT2 ANGPTL2 ANGPTL4 ANXA1 APLN APP AREG BAG6 BMP2 C3 C5 CADM1 CCL14 CCL15 CCL3 CCL3L1 CCL5 CD209 CD22 CD46 CD6 CD69 CD70 CD80 CD86 CD96 CD99 CDH2 CDH5 CLEC2B CLEC2D COL1A1 COL1A2 COL4A1 COL4A2 COL4A5 COL6A1 COL6A2 COL6A3 CSF1 CSPG4 CTSG CXCL12 CXCL16 CXCL2 CXCL3 CXCL8 DLL4 EFNA1 EFNA4 EFNA5 EFNB1 EFNB2 ENTPD1 ESAM F11R F2 FN1 GAS6 GDF15 GRN GZMA HBEGF HGF HLA-A HLA-B HLA-C HLA-DMA HLA-DMB HLA-DOA HLA-DOB HLA-DPA1 HLA-DPB1 HLA-DQA1 HLA-DQB1 HLA-DRA HLA-DRB1 HLA-DRB5 HLA-E HLA-F HSPG2 ICAM1 ICAM2 IFNG IGF1 IL16 IL1B IL34 IL7 INHBA INHBB INHBE ITGB2 JAG1 JAG2 JAM2 JAM3 KITLG LAMA2 LAMA3 LAMA4 LAMA5 LAMB1 LAMB2 LAMC1 LAMC3 LCK LGALS9 LIF MDK MIF MPZL1 NAMPT NCAM1 NECTIN2 NECTIN3 NGF NRG1 NRXN3 NTF3 OCLN OSM PDGFA PDGFB PDGFD PECAM1 PGF PLG POSTN PROS1 PRSS3 PTN PTPRC PTPRM PVR RARRES2 RELN SELL SELPLG SEMA3F SEMA4A SEMA4C SEMA4D SEMA6A SEMA6B SIGLEC1 SPP1 TGFB1 TGFB2 TGFB3 THBS1 THBS2 THY1 TIGIT TNC TNF TNFSF12 TNFSF13 TNFSF13B TNFSF14 TNFSF9 TNXB VEGFA VEGFB VEGFC VTN WNT2B
Column: Table1.xlsx-Table_S3-Unnamed_2

Genes (115): ACKR3 ADORA2A AGTR1 ALCAM APLNR AXL C3AR1 C5AR1 CADM1 CALCRL CCR1 CD22 CD27 CD28 CD34 CD36 CD4 CD44 CD47 CD55 CD6 CD72 CD74 CD8A CD8B CD99 CD99L2 CDH11 CDH2 CDH5 CEACAM1 CMKLR1 CSF1R CXCR2 CXCR4 CXCR6 DAG1 EGFR EPHA2 EPHA3 EPHA4 EPHB1 EPHB4 ERBB3 ESAM F11R F2R FGFR1 FLT1 FLT4 FPR1 HAVCR2 ICAM1 ICAM2 IGF1R IL1R2 INSR ITGAL JAG1 JAM2 JAM3 KDR KIT KLRB1 KLRK1 LILRB1 LILRB3 LRP1 LTBR MERTK MET MPZL1 MRC1 NCAM1 NCR3 NECTIN2 NGFR NLGN1 NOTCH1 NOTCH2 NOTCH3 NOTCH4 NTRK1 NUCLEOLIN OCLN PARD3 PDGFRB PECAM1 PILRA PLXNA2 PLXNB2 PODXL PTPRC PTPRM PVR SDC1 SDC2 SDC3 SDC4 SELL SORT1 SPN TEK TGFBR2 TIGIT TLR4 TNFRSF12A TNFRSF13B TNFRSF13C TNFRSF14 TNFRSF17 TNFRSF1A TNFRSF1B TNFRSF9 VCAM1
Column: Table1.xlsx-Table_S3-Unnamed_3

Genes (61): ADGRE5 AGRN AGT ALCAM APP CALCR CD22 CD46 CD6 CD70 CD80 CD86 CD96 CD99 CDH5 CHDH CRYGC CSPG4 EGF ENTPD1 ESAM F11R FN1 GRN HGF IGF1 IL16 IL1A IL2 ITGB2 KIT LCK LIFR MIF MPZ NAMPT NCAM1 NGF OCLN OSM PECAM1 PROS1 PTN PTPRC PTPRM PVR RELN SELL SELPLG SEMA3F SPP1 THBS1 THY1 TIGIT TNF TNFRSF9 TNFSF12 TNFSF13B TNFSF14 VEGFA VTN
Column: Table1.xlsx-Table_S3-Unnamed_7

Genes (50): ACBD3 ALG6 ATP5MF BTBD3 CBX1 CCT3 CDK5 CENPF CLDN15 CLN3 CNIH4 CYP4F12 DESI2 DPF2 DUSP12 ENTREP3 ESM1 FADS2 FANCI GGPS1 GINS1 HEY1 ILF3 KIF14 LANCL1 MRPL9 MSTO1 NECAB3 ORMDL2 P2RX4 PEX11B PIGC POP7 PRRG4 RBCK1 RCN2 SLC39A1 SMARCC1 SNRPF SQLE STT3A SUCO TMEM14A TMT1A UBE2S UCK2 UNG VIL1 XPO1 ZDHHC11
Column: Table1.xlsx-Table_S4-Table_S4_The_overall_survival-associated_tumor_purity-related_genes_in_hepatocellular_carcinoma

Genes (12): ALDH1B1 CTSC FABP5 GUCY1A1 ID4 KLRK1 MRC1 PLAAT4 SLC46A3 SPRY2 TARP TRIM22
Column: Table1.xlsx-Table_S5-Table_S5_The_overall_survival-associated_tumor_microenvironment-related_genes_in_hepatocellular_carcinoma

Genes (17): ARAF CACNA1H FGFR1 GHR IFNGR2 IL11RA IL2RB IL6R KDR MAPK1 MAPK3 PDGFRB PIK3R1 PIK3R2 PIK3R3 RAC1 STAT5B
Column: Table1.xlsx-Table_S6-Table_S6_Potentially_effective_drugs_and_relevant_targets_for_the_high-risk_subtypes

Paper: PMC11659151
